Paper: PMC4969592
Gene lists read by software from the paper's tables and supplementary files (Rummagene). Names were converted to human gene symbols, whatever the organism studied; row order is not kept.

Column: srep30902.nxml--Gene_name
Caption: As shown in **Table 2**  Nitric oxide synthases (NOS) and NOS1- related molecules in human dilated cardiomyopathyNOS1NOS2NOS3GCH1XDHRYR1RYR2RYR3PLNATP2A1ATP2A2ATP2A3PRKG1PRKG2SPRNOS1APCALM1CALM2CALM3CAV1CAV3HSP90AA1HSP90AB1DYNLL1NOSIPPFKMSNTA1DMD
Genes (28): PRKG2, SPR, HSP90AA1, CALM2, HSP90AB1, DYNLL1, CAV3, NOS2, NOSIP, PFKM, RYR3, ATP2A2, CALM3, PRKG1, CALM1, NOS1, NOS3, XDH, RYR2, RYR1, ATP2A3, PLN, GCH1, NOS1AP, CAV1, SNTA1, DMD, ATP2A1
